Paper: PMC11703194
Gene lists read by software from the paper's tables and supplementary files (Rummagene). Names were converted to human gene symbols, whatever the organism studied; row order is not kept.

Column: media-1.pdf-3-HGNC_Symbol
Genes (9): HSPA6, ACTB, MIA, HSPA1A, LTA, DNAJB1, GAPDH, BAG3, TNF

Column: media-1.pdf-4-HGNC
Genes (11): GNRH2, MIA, FGF18, JAG1, HBEGF, CNTF, PSPN, PGF, GNRH1, SEMA4D, LTA
